Paper: PMC6207627
Source: Rummagene, which extracts columns of genes from supplementary tables. Genes are given as human symbols even where the study used another organism, and not in the table's order.

Column: Data_Sheet_1.docx-1-Antibody
Caption: assessment. The interview included Instrumental Activities of Daily Living (IADL) (20), Short-form health survey (SF-**1**)  Click here for additional data file
Genes (8): CD27 CD38 CD4 CEACAM8 IL3RA NCAM1 PTPRC SELL
